Gene lists read by software from the paper's tables and supplementary files (Rummagene). Names were converted to human gene symbols, whatever the organism studied; row order is not kept.

Genes (10): IL1B, CCL2, ICAM1, IL13, CCL24, IL6, IL4, PTGS2, CCL11, CCL5
Column: MI2016-3630485.nxml--Gene
Caption: CA, USA with a spectrofluorometric thermal cycler (iCycler; Bio-Rad) to detect cDNA gene expression. **Table 1**  Primers used in real-time PCR analyses of mRNA expressionIL-1βIL-4IL-6IL-13TNF-αMCP-1CCL5CCL11CCL24iNOSCOX-2ICAM-1β-actin

Paper: PMC4736390
